Paper: PMC6375840
Gene lists read by software from the paper's tables and supplementary files (Rummagene). Names were converted to human gene symbols, whatever the organism studied; row order is not kept.

Column: Data_Sheet_2.xlsx-2_2_4_Supplementary_table_4-Gene_names_primary
Caption: Supplementary Material. All the CRISPR related oligos and guide sequences have been listed in **Supplementary Table 1**  Click here for additional data file
Genes (82): EIF4G1 MYO6 RBM14 PAIP2 HNRNPUL2 PRRC2A CASC3 NOP58 LIN28B ZNF146 PRRC2C KEAP1 MCRIP2 EIF6 EIF4E KCNB1 ALG13 PDCD11 KRR1 FUBP3 ANKRD17 MKRN1 LARP4B LARP1B TNRC6C ZNF326 HELZ LARP4 CTPS1 ZFR UPF1 ELOB USP10 RBM34 OTUD4 GNAI2 CLTA SMG7 REPIN1 RBM33 EIF4G3 EFHD2 PEG10 ASCC3 RBMX MKRN3 TNRC6A DHX57 ELOC PINX1 LANCL1 G3BP2 RC3H2 FMR1 TPM3 IGF2BP2 KCMF1 UBR4 SEC13 UBAP2 YWHAB ERC1 GNAI1 PABPC4L CNOT9 FAM120A ZCCHC3 GNAI3 CNOT1 MOV10 MAZ RPS26 ATXN2 RARS1 AIMP1 ANKHD1 STRBP EIF3A TNRC6B RRM2B RC3H1 TRA2B
